Source: Rummagene, which extracts columns of genes from supplementary tables. Genes are given as human symbols even where the study used another organism, and not in the table's order.

Genes (7): OPTN, FUS, CCNF, SOD1, TBK1, MATR3, TARDBP
Column: ACN3-7-965-s001.doc-0-Genes
Caption: and another three carry a single mutation in OPTN, MATR3, or TBK1 each (Table **S1**)  Table S1. The spectrum and frequencies of mutations in non‐NEK1 genes in the Taiwanese ALS cohort. Table S2. Genetic and clinical information of the ALS patients with a heterozygous NEK1 rare missense mutation  Click here for additional data file

Paper: PMC7318098
